Paper: PMC7713130
Gene lists read by software from the paper's tables and supplementary files (Rummagene). Names were converted to human gene symbols, whatever the organism studied; row order is not kept.

Column: 41598_2020_Article_77766.nxml--Drug
Caption: novel hits discovered through SkipGNN for the PPI, DTI, and GDI tasks in Table **8**  Top-ranked novel predictions for PPI, DTI and GDI tasks. Potential novel hits for PPI, DTI, GDI tasks. For long drug names, we use the DrugBank ID insteadDpb-TPANX1NARS2CYP2D6AZIN2BCHECYP2C19F2
Genes (7): AZIN2, BCHE, CYP2C19, CYP2D6, F2, NARS2, PANX1
